Source: Rummagene, which extracts columns of genes from supplementary tables. Genes are given as human symbols even where the study used another organism, and not in the table's order.

Genes (7): C6, C2, C5, C3, PLEKHM1, CD80, C7
Column: Table_1.XLSX-Table_S1_Metadata-Vessel
Caption: lower molar proportions of propionate and acetate (Terry et al., 2022). The environmental parameters (**Supplementary Table S1**)  Click here for additional data file

Paper: PMC10109387
